Source: Rummagene, which extracts columns of genes from supplementary tables. Genes are given as human symbols even where the study used another organism, and not in the table's order.

Genes (10): CDX4, WNT5B, PPIC, GLIPR1, CADM2, ADCY5, ELF4, MMP27, ABCC9, ECI2
Column: v1.xml-Table_4-SIS

Genes (10): RFXAP, PPIC, TAF5, ARHGAP19, CNTRL, CPSF6, HMGB2, CD63, ITGB5, SLFN11
Column: v1.xml-Table_4-DC-SIS

Genes (10): HMGB2, CPSF6, RFXAP, CD63, ARHGAP19, S100A10, ELAVL1, KIF15, ILF3, TAF5
Column: v1.xml-Table_4-MV-SIS

Genes (10): SLFN11, HMGB2, HAUS1, BCLAF1, ELAVL1, RFXAP, ITGB5, CPSF6, ILF3, TAF5
Column: v1.xml-Table_4-HZ-SIS

Genes (10): THUMPD3, SCEL, ITGA9, IGFN1, UXT, ROCK1, MSH2, C20orf141, DENND2B, DDA1
Column: v1.xml-Table_5-SIS

Genes (7): MMP24, NFKB1, CDH6, ZNF610, NQO1, ZFP30, OGDHL
Column: v1.xml-Table_5-DC-SIS

Genes (8): ZNF610, PCSK1N, ZBTB7A, MMP24, INO80, NFKB1, ZFP30, NQO1
Column: v1.xml-Table_5-MV-SIS

Genes (9): GPX2, SLC1A5, ZNF610, ATP6V0E1, GPR35, ZFP30, MMP24, VPS72, CNTRL
Column: v1.xml-Table_5-Qa-SIS

Genes (10): GYG2, ZBTB7A, CTCF, ZNF610, OGDHL, CSK, RPUSD4, NQO1, CDH6, TMEM198
Column: v1.xml-Table_5-HZ-SIS

Paper: PMC6284821
